Source: Rummagene, which extracts columns of genes from supplementary tables. Genes are given as human symbols even where the study used another organism, and not in the table's order.

Genes (9): CBL, IFI6, MTSS1, P4HB, PHF14, PTPRM, RELB, SP100, TNFRSF1A
Column: main.nxml-Table_1-GeneSymbol

Genes (11): CENPM, CORO2A, CREBZF, CRTC3, GPR155, KCNK5, KITLG, PLEKHM1, RPA1, SPOUT1, ZBTB46
Column: main.nxml-Table_2-Gene

Paper: PMC12356039
